Gene lists read by software from the paper's tables and supplementary files (Rummagene). Names were converted to human gene symbols, whatever the organism studied; row order is not kept.

Genes (19): B2M CIITA GBP1 HLA-A HLA-B HLA-F ICAM1 IFI30 IFI6 IFIT3 IFIT5 IFITM1 IRF1 IRF9 ISG15 OAS1 OAS3 PSMB8 RSAD2
Column: BPA-33-e13155.pdf-15-Gene

Genes (11): CIITA FCGR1A HLA-DPA1 IFI30 IRF5 IRF8 NCAM1 OAS1 OASL TRIM14 TRIM38
Column: BPA-33-e13155.pdf-15-Gene_2

Paper: PMC10307527
